Paper: PMC2939610
Gene lists read by software from the paper's tables and supplementary files (Rummagene). Names were converted to human gene symbols, whatever the organism studied; row order is not kept.

Column: 1755-8794-3-38-S1.XLS-known_disease_genes-Gene_Symbol
Caption: of rheumatoid arthritis disease genes from NCBI and the OMIM online database (Additional file **1**)  Additional file 1known disease genes collected from the OMIM database and NCBI database  Click here for file
Genes (323): HLA-G, F2RL1, PLA2G4A, PON1, TAB2, FCGR3B, TNFRSF1A, TNFRSF6B, CCN1, GZMB, TNFRSF14, EPAS1, DEK, LEP, LTA, BSG, MAPK14, FCRLA, MICA, PTGS2, LRP2, MIF, SLC22A5, ELAVL1, CX3CL1, IL4R, CTLA4, IFNGR1, LPAR3, TRB, IL23R, S100A9, SAA1, FN1, TIMP3, P2RX7, TNFRSF13C, FASLG, TRPC5, TLR4, HAS1, VCAM1, IL24, ZFP36, PTGES, MMP1, TRAF1, ICAM1, DLL1, NR3C1, OLR1, HAVCR2, CXCL13, LGALS9, NR4A2, TF, TLR2, MDK, IRF5, BPI, TIA1, TNFRSF9, CST3, ADIPOQ, C5, CSF1, TNFSF15, PLAU, TNFRSF1B, IL12B, NEDD9, S100A12, TNFSF9, MAL, IL32, MAP2K7, HSPB8, LTB4R2, CRH, CFLAR, PSTPIP1, IL7, IL10, ADAMTS5, HNRNPA2B1, CXCL16, TYMS, CD28, FAS, CYP7B1, TNFRSF8, MMP9, CP, PDCD1, CREB1, CD44, IGF2, ATP1A1, CX3CR1, FCGR2B, S100A4, IL21R, HLA-C, CXCR4, DPP4, MYC, FSTL1, HAMP, CD63, HLA-DMA, MITF, NCF4, BST1, PRRC2A, CD86, TNF, MAP2K4, TNFSF13, KIR2DL1, DEFA1, CPAP, SERPINH1, BMX, BCL2L1, TPT1, GSTM1, CD274, PRKCH, CD80, IL17RA, PRKCZ, S100A8, FOS, HSD11B2, MAP3K2, FPR2, IL1A, NFKBIL1, CCL3, FCGR3A, SEMA3C, HRH4, IFNG, HFE, NFKB1, AMPD1, MTHFR, ERBB2, CCL5, SUMO1, CD276, EGR1, OLAH, FPR1, IL20, LTB4R, ATIC, MTRR, ITPR2, CIITA, SELP, IL17A, CCR6, GPI, ADM, ITGA1, HLA-DMB, CTSK, SOD1, CD69, CCL20, HOXD9, SYVN1, TGFBI, IL16, LECT2, LST1, CUL1, MSH6, CHI3L1, CLU, MMP2, RB1, JUN, IL26, PARP1, FCRL3, CCL2, NFATC1, ADRB3, LILRB1, TP53, CLEC4A, VDR, TNFSF11, ITGA4, TNFRSF25, CXCL10, PTGS1, ITGAV, CXCL8, CALCRL, SELE, GUSB, PIK3CG, BIRC5, CCL21, IL6, CCN6, VEGFA, ENG, CD40, FOLR2, BMP5, NAT2, CCRL2, JAG1, ADRB2, NFKBIA, CCR2, IL2, IL1B, RETN, BCL2, FLG, XCL1, APOE, VIPR1, C5AR1, MMP3, COL2A1, CRP, IL36B, SLC22A4, PIK3CD, HEXA, RUNX1, CARD8, PADI2, LAMP3, IKBKE, ACP5, IL4, HIF1A, MYO9B, MRPL17, PDCD5, SH2D2A, RAC1, TAC1, FZD5, AGER, LRRK2, GSTT1, OSM, IL23A, MMP13, NCR3, SDC3, PTPN22, TAP1, MBL2, IL18, NOD2, SFTPD, BTNL2, CHGA, PML, HMGB1, TNFRSF11B, TPSAB1, CCL18, FCGR2A, CXCL12, IL6ST, PRTN3, HLA-DQB1, MDM2, MTNR1B, TACR1, MIA, SERPINE1, ITGB1, CD83, PADI4, HMOX1, CAT, HAS2, SPA17, TAP2, PROC, IL1RN, HLA-DRB1, PDCD1LG2, IL15, NOS2, SLC11A1, EFNB1, HPSE, TNFSF13B, CCL7, ADAMTS4, CD14, BST2, BMP4, GDF15, STAT4, DEFA3, ICOS, CCR5, TNFRSF17, TGFB1, TRPC1, CDKN1A, HEXB, SPP1, EFEMP2, SLC19A1, TERT, TNFRSF10B, TRPV1, XRCC1, ITGB2

Column: 1755-8794-3-38-S5.XLS-candidate_genes_and_risk_SNPs-Gene_Symbol
Caption: the candidate gene set. The threshold of significant P-value (Bonferroni test) was set at 1.83**5**  Additional file 5candidate genes with their corresponding risk SNPs out of GWAS and their corresponding risk SNPs and biological evidences between genes and rheumatoid arthritis  Click here for file
Genes (562): PSORS1C1, HMGCR, TRIM39, GPHRA, COX6C, MDC1, HSDL1, OSM, MICA, NOMO2, MUCL3, RGS22, FOXD1, HFE, RPL19, TCF19, RNF5, RIDA, CYBA, PPP2CA, VDR, SEZ6L, NIPAL2, TBC1D10A, CLDN20, CDKL3, HLA-DRB3, PES1, ATP6V1G2, KRTAP4-11, ACTR5, HLA-DMA, C5orf15, YPEL1, AIDA, PRR3, IL9, GSTO1, ZSCAN9, PGAP3, CIBAR2, LTA, CERT1, TCAP, PPP1R18, RFPL3, ZSCAN26, FBXO43, GNAZ, HPS4, COX11, MYO18B, GSTO2, DRC4, TPRG1L, RPL30, TUBB, KRTAP4-8, OR2J2, GGT5, TRIM59, COL2A1, HLA-DPA1, PPP1R16B, HLA-C, OR14J1, MEGF6, ZNF70, SFTA2, LRRC47, GUCD1, ZNF469, MRPS18B, SEC14L3, CSDE1, ZNRF3, ANKRA2, CCHCR1, GNPTG, ZDHHC7, TPSD1, TIAM2, MICB, POLR1H, EIF4ENIF1, H3C14, PGBD1, APOL5, IFT80, CYP21A2, CDK12, GCGR, FANCA, PROP1, SOCS3, SAPCD1, DXO, GCNT4, XPNPEP1, TSBP1, HLA-DRB4, GAS2L1, HLA-DQA2, LY6G6F, PTP4A3, ZCCHC14, IRF8, AGER, VPS13B, RNF39, NOTCH4, OR2H2, RASD2, NMD3, C1QTNF1, APRT, RAB36, SLC5A1, ZKSCAN4, GRB7, MCCD1, YWHAZ, LIF, CHEK2, TAP1, ZNF280A, ZFPM1, MSH5, C1orf174, NRM, WHR1, CLCN7, DRG1, SULT1A2, GPX5, TMEM171, ASCC2, ENC1, OR12D1, OLFML3, ISX, RSBN1, UTP15, KRTAP4-7, CLIC1, FOXL1, HLA-DRB1, LSM2, POLR2K, HLA-DRA, OPLAH, GRINA, HSPA1A, POU5F1, BAG6, NRAS, BTF3, LBP, FCHO2, ZNF778, OR12D2, HLA-A, TSEN54, ZFP57, TNPO1, PSORS1C2, CFB, IL12A, TNF, YWHAH, MUC21, NCOR1, MACROH2A1, PRAMEF10, TRIM15, SH3PXD2A, PPP1R10, CCDC27, SPOCK1, ATAT1, ZNF280B, CAMLG, OSBP2, CEP19, MAPK1, DBNDD1, BCAS2, ZSCAN31, GGTLC2, BTNL2, GPSM3, KCNG4, DPEP1, TMEM174, UPB1, ATF6B, PTPN22, HSPA1B, EWSR1, SV2C, AP1B1, RPRD1B, KRTAP2-2, ZMAT5, SLX1B, SFI1, CANT1, PPP1R11, MIF, ARL14, DUSP18, UBD, STK3, WFDC1, SFR1, C6orf15, CRISPLD2, GSTT1, IQGAP2, SMAD5, LY6G5C, ANKRD11, HLA-DOB, DDAH2, GGT1, UNKL, SMC4, TGFBI, TRIM26, POP1, EMC8, OR11A1, GABBR1, DCANP1, APOM, MTHFSD, NIPSNAP1, TAP2, MORC2, DFFB, RPP21, SEC14L2, TIMP2, GINS2, TCN2, ARHGAP40, CSNK2B, STARD3, MATN2, APOL6, TSHB, ZBTB12, ERICH5, TP73, LRRC45, IGLL1, PRAME, ZFP62, DCLRE1B, STAC2, CFAP43, TAF1C, TSR3, RBFOX2, CRYBA4, NBPF1, THOC5, KCNS2, TUBB3, ARHGEF16, TTC28, HLA-DPB1, HIPK1, AGPAT1, OR2B3, GPANK1, LY6G6D, RNF166, HDAC7, PIEZO1, ANKRD31, CHCHD10, NF2, ABHD16A, POLK, ABCF1, BLCAP, B3GALNT1, MB, CACNB1, MTMR3, PRAMEF8, NEUROG1, SORCS1, PSMB8, PRR14L, CRYBB1, DDX46, OR5V1, BOLA2, ZNF276, SLC35E4, TPSG1, HLA-DQB2, BPIFC, NELFE, CTNNBL1, PPP1R1B, YWHAE, TRIM27, JADE2, CDSN, KLHDC4, SNRPD3, TRIM10, TOM1, FOXC2, VARS1, SPAG1, IL17C, MAP1LC3B, COL17A1, ADORA2A, TRPC7, TNXB, SKIC2, C4B, H4C14, BPI, OR2W1, RPL13, WRAP73, GSTT2, JPH3, C2, ZNF366, LRRC37A3, GNL1, SPIRE2, PPT2, SPECC1L, HMGXB4, OR10C1, SCAND3, C6orf47, CCDC117, VARS2, LY6G6C, OR12D3, HSPA1L, TGM2, SLC7A5, TRAPPC2L, CEP104, MC1R, CDK10, GRHL2, BCR, SMARCB1, OR2H1, TMEM242, ADGRG3, SORCS3, ACTG1, CRYBB3, TTI1, MBTPS1, GFM2, SYN3, AP4B1, SPG7, NOX3, AMPD1, RTCB, ERBB2, C22orf15, GALNS, SLK, PPIL2, XBP1, SPATA33, DEPDC5, SLC2A11, ZNF706, SEC14L4, PISD, VPS9D1, HORMAD2, LARGE1, INPP5J, KRT83, SLC32A1, C6orf136, TRIM33, CFAP58, SLC44A4, FCGR3A, COX4I1, CYTH1, CDT1, MVD, ANKRD46, DERL3, SGSM1, PRDM7, ATP2C2, LRRC75B, TIMP3, SCHIP1, SF3A1, TMEM106C, EMID1, VDAC1, PGS1, PPM1L, GRK3, GPX6, LTB, BRD2, HEXB, TOP3B, LY6G5B, TFIP11, NEFH, SPATA2L, NEUROD2, ZNF311, OR2J3, MPIG6B, UBE2B, HLA-G, MED1, UBE2I, CXCL14, RALGAPB, FOXF1, PSMB9, HMOX1, GAL3ST1, DHX16, KREMEN1, EHMT2, MAS1L, PHTF1, LAPTM4B, MCM5, SPTSSB, ZSCAN12, STN1, SMTN, CHMP1A, RFPL1, PITX1, FBXL20, OSR2, SDF2L1, DHX35, NGF, DNAH17, PABPC1, TXNDC15, DDT, LST1, RFPL2, DENND2C, ZKSCAN3, KPNA4, LGALS3BP, SNAI3, HSPA6, KLHL36, PPM1F, RNF19A, MOG, GSE1, NKAPL, MMP11, VWA7, IER3, FBXO31, HLA-E, HLA-B, VPREB1, NEU1, NCR3, SYCP1, TRIM40, TUBG1, CDH15, CACNA1H, HLA-DMB, TFB1M, BAIAP3, TPST2, NNAT, BCL2L15, THOC3, CBFA2T3, PATZ1, SEC24A, CATSPER3, HLA-DQA1, PCBD2, KIAA0513, ITPRIP, EGFL8, RNF185, PRAMEF7, SAR1B, VPREB3, OR2J1, PNMT, CA5A, PRRT1, TSPAN2, CLMB, NFKBIL1, RAPGEF3, COTL1, TRIM31, PRRC2A, PIWIL3, TCF25, C5orf24, SLC5A4, SYT6, GTF2H4, FLOT1, OR2I1, SACK1D, CABP7, PITPNB, LIMK2, USP36, DNAAF1, SULT1A3, CRYBB2, CPNE7, SUSD2, HLA-DQB1, C22orf31, NECAB2, VSTM2L, TCF7, ASPHD2, SKP1, DDR1, PBX2, HLA-F, FBXO7, AIF1, USP10, SLC16A5, MIEN1, MEAK7, PLA2G3, LECT2, MN1, HLA-DOA, RSPH14, RHBDD3, FKBPL
